Paper: PMC3502399
Gene lists read by software from the paper's tables and supplementary files (Rummagene). Names were converted to human gene symbols, whatever the organism studied; row order is not kept.

Column: 1746-1596-7-51.nxml--Antibody_1
Caption: (Figure 2 5), CD38 (Figure 2 6), CD79a (Figure 2 7), Plasma cell marker, Mum-**1**  Details of the results of immunohistochemistry staining in tumor cellsCD4CD5CD7CD8CD56CD30CD138ALKTIA-1PAX5
Genes (10): ALK, CD4, CD5, CD7, CD8A, NCAM1, PAX5, SDC1, TIA1, TNFRSF8
